Paper: PMC7880344
Gene lists read by software from the paper's tables and supplementary files (Rummagene). Names were converted to human gene symbols, whatever the organism studied; row order is not kept.

Column: aging-13-202192-s004.xlsx-Sheet1-Unnamed_1
Caption: The circRNA-miRNA-mRNA network was diagrammed with the assistance of Cytoscape software (Supplementary Figure 2) (**Supplementary Table 3**)
Genes (297): RIMS2, GBE1, SH3PXD2A, SCAMP1, CHMP1B, GPM6A, WFDC5, DDX53, SLBP, RALYL, C5orf24, SAMM50, HSPA9, POC1B-GALNT4, MRPL50, IQSEC3, EOLA2, CNBP, NCAN, RPL15, FRMD5, HECTD2, SPOPL, CREM, PIP4K2C, TAF13, PSIP1, PSMC6, VSNL1, C9orf40, PPM1A, CCL5, ATP11C, TM2D1, HIVEP3, MAFG, DEDD, BCL11A, EML2, KLHDC1, ETFA, MEX3C, SCP2, BMERB1, TCEANC2, HOXD3, ZNF225, MTFR2, TTN, TTC23, SNRPA, POLD3, JPH3, TOB1, ACSM5, ATP2B2, MBD2, ME2, EIF1AY, ANLN, MRE11, MTERF3, KATNA1, MIMS1, CLCC1, NSL1, ALDH16A1, DLGAP2, DOCK3, SLC7A2, GATA6, RAPGEF6, FCER1G, PDE12, DNAJB12, NKIRAS2, GPR83, PET117, DACH1, LZTFL1, DBF4, FAM110C, EDN3, WDR91, C8B, TLE5, ZNF677, DIO2, TMTC4, SLC38A2, ANKRD13C, AAK1, GIMAP1, SLC5A3, PPP4R2, UBL3, PPIF, FXYD7, ZNF394, SLCO4C1, TEX12, TENT5D, ARPC5L, CMPK1, ZCCHC2, PYGL, AGFG2, MCEE, SMTNL2, SERTAD4, SKA2, TXNDC16, HLF, KIAA1328, YOD1, PRTFDC1, DCAF4, MYEF2, FRAS1, STT3A, ZNF680, SLC19A2, FAIM2, RTL8A, SPATA4, IGSF3, MAGEE2, TNFSF14, DACT1, PRP4K, POGLUT2, CERT1, FBN2, RAB9B, NFAT5, CTNNB1, DAZAP1, ACER3, COQ2, MBTD1, AIG1, EZH2, NAA10, RAB4A, EBPL, NXT2, PPM1D, CDYL2, CHAMP1, ATOH1, PPP1R3G, ABRA, EIF5B, HSCB, PTGFR, LATS2, ZBTB24, SDF2L1, GULP1, PPP3CB, DYNLL1, MYL4, SP5, LPAR1, CLDN12, RECQL, RANBP6, NIBAN1, LRR1, COX18, PTPN21, KTN1, PABIR3, ZDBF2, ERBIN, KCNC1, GSDMC, ATF1, FOXL2NB, OXSR1, HOXA5, CDC50B, DGKG, USP27X, GGT7, WAPL, ARL15, HSD11B1, ADGRB3, SOCS4, ITPA, CDCA7L, TMEM14C, KANSL2, PHB2, PLAG1, FGF11, MSANTD3-TMEFF1, MIER3, TPM1, RHOT1, NGLY1, NSUN3, RIMOC1, TMEFF1, C4orf46, ZNF92, ANKRD30B, PPP1R3F, PRIMA1, NKX2-8, MAST4, ZNF254, MRPL15, MGAT4A, NEBL, OR2C3, TUBB6, TTC32, CNN1, FAM174A, CHN2, PALM, SLC23A2, LIN7B, APPBP2, R3HCC1, ATG4C, HS3ST2, TOR1AIP2, UTS2B, ATP8A1, CA8, HLA-A, RTF1, CHRM2, MGARP, OR6X1, TMF1, SPRR2A, AAMP, ZNF664, CLHC1, HS3ST3A1, LEPROT, SCN9A, RSRC1, SYT9, LRRC20, PPHLN1, LASP1, TLN1, PPCS, KIFBP, GADD45A, SLC1A3, EIF1, TNFSF15, CILK1, TTC28, HIPK3, ATP1B1, EHMT2, SLF2, MYO1C, TFRC, UPF3A, NRBP2, SEMA3A, PTPMT1, METAP1, EMCN, GK5, GATA2, ZNF322, IRAG2, HNF1B, YTHDC1, CTNS, APBA1, RAB29, CTXN3, ZNF670, BARD1, FAM221B, FGFR2, MMP8, NAB1, GXYLT1, LARP1, KRAS, CCDC39, ASXL3, EMILIN3, AIPL1, SHCBP1L, LCLAT1
